Paper: PMC11763748
Source: Rummagene, which extracts columns of genes from supplementary tables. Genes are given as human symbols even where the study used another organism, and not in the table's order.

Column: biomolecules-15-00116.nxml-Table_6-Variable
Genes (10): IL10 IL13 IL15 IL17A IL2 IL4 IL5 IL6 IL7 IL9
